Paper: PMC10865995
Gene lists read by software from the paper's tables and supplementary files (Rummagene). Names were converted to human gene symbols, whatever the organism studied; row order is not kept.

Column: NIHMS1961504-supplement-1.pdf-1-Unnamed_0
Genes (6): SRSF1, SRSF2, SRSF6, U2AF1, U2AF2, XRCC5

Column: NIHMS1961504-supplement-1.pdf-16-Gene_name
Genes (6): ADAM8, DDX17, ERP29, FANCD2, GAPDH, PNN
